Paper: PMC8191390
Gene lists read by software from the paper's tables and supplementary files (Rummagene). Names were converted to human gene symbols, whatever the organism studied; row order is not kept.

Column: v1.xml-Table_2-Antibody
Genes (6): BCL2, CD5, MME, PAX5, PTPRC, PWWP3A
